Paper: PMC2965568
Source: Rummagene, which extracts columns of genes from supplementary tables. Genes are given as human symbols even where the study used another organism, and not in the table's order.

Column: mv-v16-2043.nxml--Symbol
Caption: likely to be associated with myopia. A description of these genes was provided in **Table 4**  Description of candidate genes located in the linkage interval of 5p13.3-p15.1CDH6CDH10CDH12PDZD2GOLPH3ZFR
Genes (6): CDH10 CDH12 ZFR CDH6 GOLPH3 PDZD2
